Paper: PMC3766266 (part 42 of 105)
Gene lists read by software from the paper's tables and supplementary files (Rummagene). Names were converted to human gene symbols, whatever the organism studied; row order is not kept.

Column: 1476-4598-12-70-S6.xlsx-c2_all_v3_1_symbols_7ARACNE_FAe-Unnamed_76
Genes (1262): AADAT, AAGAB, AARS1, AASDHPPT, AASS, ABCA12, ABCC6, ABCD1, ABCD3, ABCG1, ABHD2, ABRAXAS2, ACAD8, ACADM, ACAT1, ACBD6, ACD, ACE, ACKR3, ACSL3, ACTA2, ACTL6B, ACTN2, ACTR3B, ACY1, ADA, ADAM12, ADAM19, ADAM8, ADAMDEC1, ADAMTS1, ADAMTS2, ADAMTS9, ADCK2, ADCY2, ADCY4, ADCY8, ADD3, ADGRG6, ADGRL4, ADIRF, ADM, ADM2, AEBP1, AEN, AFP, AGO1, AGPAT5, AGT, AGTR1, AHDC1, AIG1, AIMP1, AKAP9, AKT1, ALAD, ALDH3B1, ALOX15B, ALPL, AMD1, AMH, ANGPT2, ANGPTL2, ANGPTL3, ANK2, ANKRD29, ANKRD40, ANP32E, ANPEP, ANXA2, ANXA8L1, AP2S1, AP4M1, APLP2, APOF, AQP3, AQR, AR, ARF3, ARFGAP1, ARHGAP1, ARHGAP20, ARHGAP27, ARHGDIB, ARHGEF4, ARID2, ARL11, ARL14, ARL4C, ARPC1B, ARPP21, ARRDC4, ARSB, ARTN, ASB3, ASCC3, ASL, ASPA, ATF6, ATP1A1, ATP1B1, ATP1B2, ATP1B3, ATP5F1C, ATP5PF, ATP6AP2, AURKB, B3GALT1, B4GALT6, BACE2, BAD, BAP1, BARX2, BAX, BAZ1B, BCAR3, BCL11A, BCL11B, BCL3, BCL7B, BCLAF1, BCOR, BEND7, BLTP3A, BMI1, BMP2, BMP7, BMPR1B, BMX, BOP1, BRAT1, BTBD3, BTBD8, BTG2, BTK, BTN3A2, BUB1, BUB1B, C1D, C1QTNF5, C1orf21, C3, C3AR1, C6orf62, CA1, CACNA2D3, CACNG4, CACYBP, CALCOCO2, CALM3, CALML5, CALML6, CAMK4, CAPG, CAPZA2, CASK, CASP2, CAST, CAV1, CAV2, CAVIN1, CAVIN2, CBR4, CBX6, CC2D1A, CCDC121, CCDC92, CCL2, CCN5, CCNA1, CCNB2, CCND2, CCNE2, CCNH, CCPG1, CCR7, CCT6A, CD19, CD200, CD274, CD28, CD3D, CD3G, CD52, CD55, CDC20, CDC20B, CDC6, CDC7, CDCA8, CDH11, CDH6, CDH8, CDK1, CDK17, CDK2, CDK6, CDK8, CDKL4, CDKN1B, CDKN1C, CDT1, CEACAM1, CENPA, CENPB, CENPE, CENPF, CENPI, CENPQ, CENPU, CEP135, CEP55, CEP57, CEP68, CEP85, CERS6, CGA, CHEK1, CHMP5, CHMP7, CHUK, CIITA, CISD3, CITED1, CKAP4, CKS2, CLCN6, CLEC11A, CLEC2B, CLK1, CLU, CMPK1, CMTM7, CNKSR1, CNN2, CNOT4, CNTN2, CNTN6, CNTNAP4, COL11A2, COL18A1, COL27A1, COL6A2, COL6A3, COMMD9, CORO1A, CPA3, CPA4, CPB1, CPN1, CPVL, CR2, CRB3, CREBBP, CREM, CRIM1, CRK, CSAD, CSF2, CSNK1D, CSNK1G2, CSTF2, CTDSPL, CTNNB1, CTSB, CUTA, CX3CL1, CXCL1, CXCL10, CXCL2, CXCL5, CXCR3, CYBB, CYFIP2, CYP1B1, CYP2A13, CYP4V2, CYP51A1, CYTH2, DAB2IP, DAG1, DCAF7, DCBLD2, DCC, DCK, DCLK1, DCLRE1A, DCTD, DCUN1D1, DDR1, DDX23, DEFA6, DEGS1, DENND2A, DEPDC1, DERL1, DFFB, DGKZ, DGLUCY, DHRS3, DHX16, DHX8, DIAPH1, DKK1, DLD, DLG5, DLL1, DMD, DMP1, DNAH8, DNAJB14, DNAJB2, DNAJB4, DNAJC12, DNAL1, DNM1, DNMT1, DOK1, DOK4, DPP8, DPYSL3, DSC2, DSC3, DTNA, DUSP16, DUSP2, DUSP8, DYNLL1, DYRK1A, DYRK4, DZIP3, EBF1, EBNA1BP2, ECE2, ECHDC3, ECHS1, ECI2, EDDM3A, EDIL3, EEA1, EEF1D, EGLN3, EHD1, EIF1AX, EIF2AK3, EIF2B1, EIF2B3, EIF2B5, EIF3A, EIF4A1, EIF4A2, EIF5B, ELL2, ELMO1, ELOC, ELOVL6, EML4, EMP2, EMP3, EN1, ENAH, ENC1, ENDOD1, ENG, ENO1, ENPEP, ENPP2, ENTPD3, ENTREP3, EPB42, EPDR1, EPHA3, EPM2A, ERRFI1, ESM1, ETFB, ETNK1, ETV7, EXOSC7, EXOSC9, EXT1, F11R, F13B, F2R, F2RL1, FADD, FAH, FAM20A, FAM3C, FANCG, FAP, FAS, FASN, FBN1, FBN2, FBP2, FBXO21, FBXW11, FCGBP, FCGR1A, FCHSD2, FERMT2, FGF12, FGF13, FGL2, FHL1, FJX1, FLAD1, FLNC, FLVCR2, FMO4, FMR1, FOS, FOXJ1, FOXO4, FOXO6, FPR1, FRAT2, FSCN1, FSHB, FSTL1, FSTL4, FUCA2, FXYD5, FXYD6, FYB1, FZD5, GAB2, GABRE, GAD2, GALNT10, GANAB, GAS1, GATA2, GATA3, GATA6, GATAD1, GATM, GBE1, GBP4, GDPD3, GFER, GGH, GGT5, GHSR, GJA1, GLOD4, GNA13, GNAI2, GNAS, GNG7, GNGT2, GNL3, GOT1, GP1BB, GP6, GPAA1, GPATCH3, GPC4, GPI, GPLD1, GPR135, GPR156, GPR183, GPR6, GPR68, GPR87, GPR88, GPRASP3, GPX1, GPX7, GPX8, GRHL2, GRID2, GRIK4, GRPEL1, GRSF1, GSAP, GSDME, GSN, GSPT1, GSTM1, GSTO1, GTPBP8, H1-0, H1-10, H2AC18, H2AC25, H2AC6, H2AZ2, H2BC11, H2BC5, H4C12, H4C2, H4C3, H4C8, HABP4, HAS3, HAT1, HBE1, HDAC2, HDGF, HEG1, HELZ, HES6, HLA-A, HLA-F, HLA-G, HMGB2, HMGCS1, HMGN2, HNRNPH1, HOXA13, HOXA6, HOXB5, HPN, HRAS, HSD3B7, HSPA5, HSPE1, HTR3A, HUWE1, HYCC1, ID1, ID4, IFI16, IFI44L, IFIT1, IFIT2, IFITM1, IGF1, IGF2R, IGFBP2, IGFBP3, IGLL1, IKBKG, IL10, IL12RB2, IL13RA1, IL2RB, IL32, IL4R, IL6, ILDR1, INAVA, ING3, INPP5D, INSR, INTS6L, IQGAP1, IRAG2, IRAK1, IREB2, IRF3, IRF6, IRF7, ISG20, ISLR2, ITGA3, ITGA6, ITGA8, ITGAV, ITGB4, ITGBL1, ITK, ITM2A, ITM2C, IVD, JAM3, JMJD6, JUNB, JUND, KALRN, KANK1, KCNAB1, KCNC4, KCNMA1, KCNS3, KDM4C, KDM5C, KDM6B, KHSRP, KIAA0040, KIF11, KIF13A, KIF18A, KIF2C, KIR2DL5A, KIR3DL2, KLF4, KLF9, KLHDC2, KLHL9, KLRC2, KMT2E, KRT13, KRT24, KRT27, KRTAP4-2, LAG3, LAMA1, LAMB1, LAMB3, LAMP2, LAMP3, LBR, LCAT, LDHB, LDLR, LGALS3, LGR4, LGR5, LGR6, LILRA5, LILRB2, LIMA1, LIPC, LMOD2, LOC728392, LOXL1, LOXL2, LPAR1, LPAR2, LPAR4, LPAR6, LRIF1, LRIG1, LRP1B, LRP4, LRP8, LRRC32, LRRD1, LTBP2, M6PR, MAL, MALSU1, MAN2A1, MAN2B2, MAP2, MAP2K1, MAP2K4, MAP2K5, MAP2K6, MAP3K14, MAP3K2, MAP3K7, MAPK1, MAPK11, MAPK13, MAPK14, MAPK3, MAPRE1, MCM2, MCM3, MCM5, MCM6, MCTP2, MDH1, MDK, MECOM, MED30, MEOX2, MET, METRNL, MFN2, MFNG, MGST1, MINDY3, MKNK2, MLANA, MLST8, MMD2, MOCS2, MOSMO, MPC2, MPO, MPPED2, MRPL19, MRPL3, MRPL32, MRPL34, MRPL52, MRPS18B, MRPS5, MSH2, MSMO1, MSR1, MT1E, MT1HL1, MTF2, MTHFD2, MTX2, MUC1, MXD4, MYC, MYCL, MYCT1, MYH10, MYH9, MYL11, MYL9, MYLIP, MYOM2, MYSM1, N4BP2L2, NACC2, NASP, NAV2, NBL1, NCAN, NCAPH, NCK1, NDRG1, NDUFAF8, NDUFB7, NDUFC1, NDUFS3, NECTIN1, NEO1, NEURL2, NEUROG3, NFASC, NFAT5, NFE2L2, NFIL3, NFKB2, NFYB, NGFR, NKAIN3, NKG7, NKX6-1, NME1, NME3, NME4, NME6, NOCT, NOL11, NOLC1, NOPCHAP1, NOTCH3, NPC1, NPY, NR1D2, NR2C2AP, NRBP1, NREP, NSL1, NT5C2, NT5DC2, NUDT1, NUF2, NUP210, NUP35, NUP58, NXPE2, OAS1, OBI1, OCLN, ODAM, ODAPH, OOEP, OR13C3, OR4L1, OR5T2, ORAI2, OSMR, OTUD4, OTUD7A, P2RY11, P4HB, PA2G4, PABPN1, PADI3, PALM2AKAP2, PANK2, PAPOLA, PARP10, PAWR, PAX1, PCBP2, PCDHB11, PCID2, PCK2, PCLAF, PCOLCE, PCSK1, PDCD1, PDCD6, PDE8A, PDE9A, PDGFC, PDHX, PDK1, PDLIM3, PDLIM7, PEA15, PECAM1, PEG3, PELI1, PENK, PER1, PEX1, PEX39, PFDN1, PGD, PGM3, PHC1, PHGDH, PHIP, PHKG1, PHTF2, PIK3CB, PIK3CG, PIK3R2, PIM1, PIM2, PKMYT1, PLA1A, PLA2G12B, PLA2G4A, PLA2G4C, PLAAT1, PLAT, PLAU, PLCB2, PLCB3, PLCD1, PLCH2, PLD1, PLEKHF1, PLEKHH2, PMEPA1, PMS1, PNMA8A, PNO1, PNP, PNPLA2, PNPLA4, PNPLA5, PNRC1, POLA2, POLE, POLE4, POLQ, POLR1C, POLR2A, POLR2E, POLR2F, POLRMT, PPP2CB, PPP2R1B, PPP2R2A, PPRC1, PRCC, PRG2, PRIM2, PRKACB, PRKAR1B, PRKCD, PRKCG, PRKDC, PRLR, PRNP, PROX1, PRPF40A, PRR32, PRRX1, PRSS35, PSEN2, PSMA2, PSMA7, PSMA8, PSMB4, PSMB5, PSMC1, PSMD12, PSMD13, PSMD4, PSMD6, PSMD7, PSMD8, PSME1, PSME2, PTEN, PTGDR, PTGES2, PTGES3, PTGR1, PTK2, PTOV1, PTPN2, PTPN6, PTPRCAP, PTPRO, PTTG1, PTTG2, PWWP3B, PXDN, PYGL, PYROXD1, PYY, QKI, RAB1A, RAB27A, RAB27B, RAB2A, RAB2B, RAB4B, RAB5A, RAB5IF, RAB7A, RACGAP1, RACK1, RAD17, RAD23B, RAD51AP1, RAD54L, RAF1, RALA, RALGAPB, RAMP1, RANBP6, RASA1, RASGRF2, RASGRP2, RASSF10, RASSF3, RBBP7, RBBP8, RBM22, RBM4, RCC1, RCOR1, RDX, RECK, RELA, RER1, REXO2, RFC4, RFC5, RFX6, RGS1, RGS10, RGS11, RGS16, RGS8, RHOA, RHOB, RHOU, RMND5A, RNASE4, RNF128, RNF19A, RNF34, RPH3AL, RPL18A, RPL23, RPL23A, RPL3, RPL39, RPLP1, RPLP2, RPRD1B, RPS10, RPS12, RPS19, RPS2, RPS25, RPS6KA2, RPS6KA3, RPS6KA5, RPS7, RPS8, RPSA, RRM2, RRM2B, RTCA, RTKN, RXFP2, S100A10, S100A3, S100A4, SAA1, SACK1D, SACK1G, SAMD9L, SAP18, SAP30BP, SASH1, SCAMP2, SCAMP3, SCD, SCO2, SCP2, SDAD1, SDC1, SDC4, SDK1, SDS, SEC14L1, SEL1L3, SELENOW, SEMA7A, SEMG1, SERP1, SERPINC1, SERPINE1, SERPINH1, SET, SETBP1, SETDB1, SEZ6L, SFPQ, SFRP5, SGCB, SH2D3C, SH3BP2, SH3KBP1, SH3YL1, SHMT2, SHOX2, SIK3, SIPA1L1, SLA, SLC10A7, SLC12A2, SLC12A3, SLC13A4, SLC15A2, SLC16A2, SLC16A5, SLC16A6, SLC17A9, SLC1A4, SLC20A2, SLC25A13, SLC25A16, SLC26A3, SLC26A6, SLC27A1, SLC27A6, SLC29A3, SLC2A1, SLC2A2, SLC30A2, SLC35E2B, SLC39A4, SLC3A2, SLC40A1, SLC43A2, SLC4A10, SLC60A1, SLC6A8, SLC7A4, SLC7A7, SLC7A8, SLCO3A1, SMAD4, SMAD6, SMC2, SMN1, SMO, SMS, SNAP25, SNRPC, SNTB2, SNUPN, SNX2, SNX24, SOCS3, SOCS6, SOX17, SP1, SP4, SPAG1, SPAG5, SPARC, SPATA7, SPP1, SPRY4, SPSB1, SPTBN2, SRC, SRD5A1, SREBF2, SRR, SRSF1, SRSF5, SSRP1, SSX2IP, SSX3, ST3GAL1, ST3GAL4, ST6GALNAC2, ST6GALNAC4, STAG2, STAM, STAT1, STAT4, STING1, STK11, STK32B, STOM, STRN3, STX7, SUCNR1, SUPT7L, SYNCRIP, SYNGR2, SYNPO2, SYNPO2L, SYTL2, TAF1B, TAF4B, TAF6L, TBC1D4, TBL1X, TBL2, TBX4, TCF7L2, TEAD1, TEK, TFAP2C, TFF3, TFG, TFRC, TGFA, TGFB1I1, TGFB3, TGFBR2, TGIF1, TGIF2, TIA1, TIMM50, TIPARP, TJP1, TJP2, TLE1, TLE5, TLE6, TLK2, TLL1, TLR7, TM9SF3, TMC8, TMCC3, TMED3, TMEM126A, TMEM158, TMEM168, TMEM183A, TMEM33, TMEM38B, TMEM63A, TMSB4X, TNFAIP3, TNFAIP8, TNFRSF10B, TNNT1, TNPO3, TNS4, TOB2, TOM1, TOMM20, TOP2A, TOPORS, TOR1AIP1, TP53INP1, TP63, TPK1, TPPP3, TRA2A, TRAF2, TRAF3IP2, TRANK1, TRAP1, TRIM2, TRIM22, TRIM55, TRIP13, TRMT5, TSC2, TSLIG3A, TSPAN13, TSPAN4, TTC17, TTC24, TTC5, TTL, TTPA, TUBA4A, TUBGCP2, TXNIP, UAP1, UBA6, UBE2A, UBE2N, UBE2T, UBE2V1, UBTD2, UBXN4, UCK2, UGDH, UGT1A9, UHMK1, UMPS, UQCRC2, USP13, USP19, USP6NL, UTP20, UTRN, VAMP5, VASP, VCL, VDAC3, VEGFA, VIPR1, VLDLR, VSIR, WDR35, WFDC2, WIF1, WIPI1, WNT3, WNT8B, WT1, WWP1, WWP2, XCR1, YARS1, YBX1, YJU2B, YKT6, YME1L1, YRDC, YWHAB, YWHAE, ZBTB4, ZC3H12C, ZCCHC2, ZDHHC23, ZDHHC9, ZFP36, ZFP36L2, ZFX, ZIC1, ZIC3, ZMYND8, ZNF107, ZNF140, ZNF213, ZNF217, ZNF37A, ZNF503, ZNF567, ZNF587, ZNF627, ZNF711, ZNF750, ZPBP2, ZSCAN22

Column: 1476-4598-12-70-S6.xlsx-c2_all_v3_1_symbols_7ARACNE_FAe-Unnamed_77
Genes (1278): ABCB4, ABCD2, ABCD4, ABHD1, ABHD18, ACAA1, ACAA2, ACAP2, ACAT1, ACE, ACE2, ACKR3, ACP1, ACTN3, ACTN4, ACTR1A, ACVR1, ACVR1B, ADAMTS5, ADCY1, ADCY3, ADCYAP1, ADGRG5, ADH5, AFF1, AGL, AGO4, AHCTF1, AHDC1, AHR, AKAP10, AKAP11, AKAP12, AKAP8, AKAP9, AKR1C3, ALAS1, ALAS2, ALDH4A1, ALDH6A1, ALDOA, ALOX5AP, ALPK3, AMBRA1, AMD1, ANAPC11, ANK1, ANKRD18A, ANKRD30A, ANKRD46, ANXA9, AOPEP, AP1M2, AP1S2, APBB2, APC, APC2, APEX1, API5, APLNR, APOM, APOO, APP, APRT, AQP11, AR, ARAP1, AREG, ARGLU1, ARHGAP21, ARHGEF1, ARHGEF6, ARHGEF7, ARID5B, ARL4A, ARL4D, ARRDC4, ARSA, ARSJ, ARSL, ASAP2, ASNS, ASPH, ASPHD1, ATCAY, ATF1, ATIC, ATM, ATP1B1, ATP1B3, ATP2B1, ATP5MC1, ATP5PO, ATRAID, AUP1, AVP, B2M, B3GNT7, B4GALT4, B4GALT5, BAD, BAG1, BANF1, BAZ2B, BCAR1, BCOR, BCR, BEX3, BHLHE22, BICD2, BIRC2, BLCAP, BMAL1, BMP4, BMP7, BPNT2, BRCA1, BRD10, BRD8, BSG, BTBD3, BTD, BTG3, BUB3, C14orf132, C1QB, C1orf115, C1orf21, C1orf56, C3orf52, C5orf34, C6orf118, CA4, CAB39L, CACNA2D3, CACNB3, CACYBP, CAMK4, CANX, CAPN1, CAPN3, CAPZB, CASP12, CASP8, CAV2, CC2D2A, CCDC3, CCDC86, CCK, CCL19, CCL20, CCL4L2, CCL5, CCN2, CCN4, CCNB1, CCNB1IP1, CCNDBP1, CCNE1, CCNE2, CCNF, CCNI, CCNL1, CCPG1, CCR1, CCR10, CCR2, CCR9, CD1B, CD200, CD244, CD2BP2, CD44, CD46, CD52, CD82, CD83, CD8B, CDC20, CDC25B, CDC27, CDC37, CDC42EP3, CDC42SE1, CDC5L, CDC7, CDCA7, CDH3, CDIP1, CDK1, CDK14, CDK2, CDKN1A, CDKN1C, CDKN2C, CDKN3, CDR2L, CDS1, CEACAM1, CEBPB, CELF2, CENPC, CEP57, CEP97, CES1, CHAC1, CHAF1B, CHEK1, CHMP4A, CHRAC1, CHRM4, CHRNE, CHST3, CIB2, CIDEC, CIRBP, CITED2, CKAP5, CKB, CLCN3, CLEC11A, CLN3, CLTB, CLU, CLVS1, COA1, COBL, COCH, COG6, COL12A1, COL15A1, COL1A1, COL4A6, COL8A2, COL9A3, COPS5, COPS9, COTL1, COX7B, COX8A, CPLX2, CPS1, CREB1, CRHBP, CRIM1, CRIP2, CRLS1, CROT, CRYZ, CSK, CSNK1A1, CST6, CSTF1, CTDSP2, CTDSPL2, CTHRC1, CTNND2, CTSD, CTSE, CTSF, CTSH, CTSK, CUL1, CUL2, CXCL11, CXCL3, CXCL5, CXCL8, CXCR4, CYB5R2, CYCS, CYP1B1, CYP2E1, CYTH1, CYTH2, DAAM2, DAD1, DAPK2, DARS2, DCAF11, DCAF12L1, DCAF16, DCPS, DCT, DDAH2, DDB2, DDOST, DDR2, DDX39A, DDX46, DEPTOR, DES, DGAT1, DGAT2, DGUOK, DHRS2, DHRS7, DKK3, DLAT, DLGAP5, DLX2, DMAC2, DMD, DNAJC10, DNAJC13, DNAJC2, DNM1, DOC2B, DOCK5, DPAGT1, DPH5, DPM3, DSCC1, DSP, DST, DTYMK, DUSP10, DUSP16, DUSP3, DUSP5, DUT, DYNC1I1, DYNC2H1, DYNC2I2, DYNC2LI1, DYNLL1, E2F6, E2F7, EBF1, ECHDC1, EDC4, EDDM3A, EEF1AKMT2, EFEMP2, EFNB2, EGFR, EGR3, EHBP1L1, EHD1, EI24, EIF2S1, EIF3B, EIF4A1, EIF4B, EIF4E, EIF4E2, ELF1, ELF3, ELL2, ELOA, ELOB, ELOC, ELP5, EMB, EMILIN1, EMILIN2, EML4, EMP1, ENG, ENO2, ENO3, ENTR1, EPHB2, EPHB6, EPN3, ERAP1, ERBIN, ERCC1, ERCC3, EREG, ERRFI1, ESPL1, ESRRA, ETS2, EVX1, EXO5, EXTL2, EXTL3, EZH2, EZR, F11R, FAAP20, FABP4, FADS1, FAIM2, FAM107A, FAM120AOS, FAM13A, FAM168B, FAM171A1, FAM193A, FAS, FAT2, FCER1A, FCER1G, FCGR2B, FCN1, FDX1, FETUB, FGF13, FGF19, FGF2, FGFBP1, FHL1, FLI1, FOXB1, FOXJ2, FOXN4, FOXO3, FPR2, FSTL3, FXN, FYN, FZD1, G0S2, G3BP1, GAA, GAB1, GABARAPL1, GADD45B, GADD45GIP1, GAPDH, GATAD2B, GBP7, GCHFR, GCK, GDAP1, GDI2, GEM, GEMIN4, GFI1, GFPT1, GGH, GGTA1, GJB3, GJB6, GLG1, GLO1, GLRA2, GM2A, GMFB, GMFG, GMIP, GNA12, GNAQ, GNG10, GNG2, GOLPH3, GOSR2, GOT2, GP1BB, GP5, GP9, GPALPP1, GPC4, GPM6B, GPN3, GPX3, GRAP2, GRB7, GRIK5, GRIPAP1, GRK5, GSN, GSR, GSS, GSTM4, GSTO2, GSTT2, GTF2F1, GTF2F2, GTF3C2, GTF3C4, GUCY1A1, GUSB, H1-0, H2AC20, H2AC4, H2AC8, H2AJ, H2AZ1, H2BC21, H2BC5, H4C11, H4C2, H4C5, HAGH, HAS2, HAX1, HBD, HCN1, HDAC1, HDAC2, HEXIM1, HEY1, HGSNAT, HIPK2, HIPK3, HIRIP3, HIVEP1, HLA-DMA, HLA-DQB1, HLA-E, HMMR, HMX3, HNRNPC, HOXA10, HOXA5, HOXA9, HPCAL1, HPD, HPRT1, HPS3, HS3ST1, HSBP1, HSD17B11, HSD17B4, HSP90AB1, HSP90B1, HSPA4L, HSPD1, HTR7, IARS1, ICAM1, ICOSLG, IDE, IDH3G, IDS, IER2, IER3, IFI35, IFIH1, IFIT1, IFITM1, IFRD2, IFT38, IFT43, IGBP1, IGF1R, IGFALS, IGFBP5, IKBKB, IKBKE, IKBKG, IL10, IL10RB, IL11RA, IL12RB1, IL12RB2, IL17RB, IL1R2, IL1RAPL1, IL31RA, IL6ST, IL9R, ILF3, IMMT, IMPA1, INSIG2, INSL3, IPO7, IPO8, IRAG1, IREB2, IRF7, IRF9, IRS1, ISG15, ISG20L2, ITGA10, ITGA2, ITGA8, ITGAM, ITGB5, ITIH5, ITM2B, ITPKB, ITPR1, ITPR3, JAKMIP2, JARID2, JMJD6, JMJD8, JPT1, JUN, KAT2A, KAT2B, KAZALD1, KCNG2, KCNK4, KCNK5, KCNQ1, KHDRBS3, KIF20B, KIF2C, KIF3B, KIFC1, KITLG, KLF9, KLHL2, KLHL28, KLHL5, KMT2E, KRABD3, KRT12, KRT19, KRT5, KRT8, KRTAP8-1, LAMB1, LAMB3, LAMC2, LAMP1, LBP, LEO1, LEPR, LGALS3, LHFPL2, LILRA5, LIM2, LIPA, LIPH, LMF2, LMNA, LMO2, LMOD1, LONP1, LOXL1, LOXL2, LPAR6, LPCAT1, LPIN2, LPL, LRATD1, LRFN5, LRG1, LRIG1, LRIG3, LRP8, LRRC58, LRRC8A, LRRN1, LST1, LTK, LUM, LY6E, LYPD6B, MAGEB2, MAGED2, MAGOH, MALT1, MAN2A2, MAP2, MAP2K1, MAP2K2, MAP2K5, MAP2K6, MAP2K7, MAP3K8, MAP4, MAPK1, MAPK10, MAPK11, MAPK1IP1L, MAPK3, MAPK8IP2, MAPKAPK2, MAST2, MATN2, MBD6, MC1R, MCHR1, MCM2, MCM6, MDFI, ME1, MED1, MED16, MED26, MEF2C, MET, METTL9, MIB2, MICA, MIGA2, MIS12, MKLN1, MLEC, MLXIP, MME, MMP3, MMP9, MN1, MNAT1, MPST, MRC2, MRPS12, MRPS31, MRPS6, MS4A7, MSH2, MSH6, MSR1, MSRB1, MSX2, MT1X, MTCH2, MTMR2, MTREX, MX1, MXD4, MYB, MYC, MYH4, MYH7, MYL6B, MYO18A, MYO1F, MYRF, N4BP2L1, NAA30, NAA50, NAB2, NACC2, NAE1, NAGA, NASP, NCAPG, NCAPG2, NCKAP1L, NCR1, NDUFAF8, NDUFB7, NDUFS6, NDUFV1, NECTIN1, NEDD9, NEFM, NEK11, NEK4, NENF, NFATC2, NFATC3, NFE2L2, NFIB, NFKBIE, NFKBIZ, NHLH2, NID1, NINL, NIT1, NKAIN4, NMT1, NOLC1, NOS2, NOVA1, NPPB, NPTX1, NQO1, NR0B1, NR1D1, NR2C1, NR2F2, NR4A1, NR4A3, NREP, NSDHL, NSMCE2, NT5E, NTM, NTN1, NUCLEOLIN, NUDT15, NUF2, NUP133, NUP88, NUP98, NXF2, OGN, ONECUT2, OR2AE1, OR2B11, OR2T11, OR4K14, OR8H1, ORAI1, ORC4, OSCP1, OTOP2, OVCH2, OXCT1, P2RX5, P4HA2, PABPC4, PABPN1, PANX2, PAPLN, PARP10, PARP3, PAWR, PBX1, PC, PCDH18, PCGF2, PCID2, PCNA, PCSK1, PCSK2, PDE11A, PDE1B, PDYN, PDZD8, PEG10, PEG3, PEMT, PER3, PEX14, PFAS, PFKFB4, PGAM1, PGF, PGLYRP1, PHB2, PHF5A, PHKA1, PHKG2, PHOSPHO1, PI4KA, PICALM, PIK3C2G, PIK3CA, PIK3CD, PILRB, PIR, PITX2, PLA2G12B, PLEC, PLEK2, PLP1, PLP2, PLSCR1, PLXNB2, PMAIP1, PML, PMM1, PNP, PODXL, POGLUT3, POLA1, POLD4, POLG, POLG2, POLR1D, POLR1G, POLR2B, POLR2F, POLR3A, POLR3K, POP4, POU3F1, PPAN, PPIB, PPIC, PPM1L, PPP1CC, PPP1R15A, PPP1R17, PPP1R3E, PPP2R1A, PPP2R5B, PPP3CC, PRC1, PRDX1, PRDX3, PRDX5, PRELP, PRICKLE2, PRKAR2A, PRKCI, PRKG1, PRMT2IP, PRMT5, PRNP, PRPF40A, PRPS1, PRSS23, PSAT1, PSIP1, PSMA2, PSMB6, PSMC2, PSMD5, PSMD8, PSME1, PSRC1, PTBP2, PTEN, PTGER4, PTGES, PTPN6, PTPRC, PTS, PUS1, PVALB, PVR, PXMP4, PXN, QKI, RAB13, RAB15, RAB31, RAB5C, RAB7A, RABL6, RAC2, RACGAP1, RAD23B, RAD51, RAMP1, RANBP1, RARRES1, RASAL2, RASGRF1, RASGRP2, RASSF2, RASSF5, RASSF8, RAVER1, RBM25, RBMS3, RBPMS, RBX1, RCAN1, RCBTB1, RDH11, REEP5, REG1A, RELB, RENBP, RERG, RFC2, RFX4, RFXANK, RGS2, RGS9, RHAG, RHEB, RHOBTB1, RHOG, RND1, RND3, RNF5, RNPS1, RO60, ROR1, RPA1, RPF2, RPL11, RPL13A, RPL19, RPL24, RPL26L1, RPL41, RPL9, RPLP1, RPP30, RPS11, RPS13, RPS2, RPS25, RPS27A, RPS3, RPS3A, RPS6KB2, RPS8, RPS9, RRAGD, RRBP1, RRM1, RRS1, RTL8C, RUNX2, RXRG, S100A6, S100A9, S1PR3, SAAL1, SAMHD1, SCAF11, SCCPDH, SCD, SCG5, SCN2A, SCN2B, SCP2, SDHA, SEC22B, SEC61A2, SEC62, SEL1L3, SEMA4G, SEMA7A, SENP5, SENP8, SERBP1, SERGEF, SERPINA1, SERPINB8, SERPINH1, SESN1, SF3A3, SFRP4, SGK1, SGSM3, SH2B2, SH3BGRL3, SHC1, SHCBP1L, SIAH2, SIGLEC5, SIGLEC8, SIK2, SIPA1L1, SIX6, SLAMF7, SLC15A2, SLC16A1, SLC17A1, SLC1A3, SLC25A17, SLC25A51, SLC26A4, SLC26A7, SLC28A1, SLC29A4, SLC30A3, SLC38A1, SLC39A3, SLC39A8, SLC40A1, SLC43A3, SLC48A1, SLC4A3, SLC4A4, SLC4A8, SLC66A3, SLC6A5, SLC7A5, SLC7A7, SLC9A2, SLCO2A1, SLCO3A1, SLITRK5, SMAD5, SMARCA4, SMARCD1, SMC1A, SMC4, SMCHD1, SMPD1, SMPX, SMTNL2, SMURF2, SNRNP25, SNTB1, SNTB2, SNURF, SNX30, SOCS1, SOX15, SOX6, SPACA3, SPARCL1, SPAST, SPEN, SPG21, SPHK1, SPHK2, SPINK2, SPINT2, SPR, SPRED1, SPRY1, SPSB1, SRC, SRPK1, SRSF2, SSRP1, SSX2IP, SSX3, ST3GAL2, ST6GALNAC2, STAB1, STAR, STAT3, STEAP1, STIP1, STRADB, STXBP2, SUCLG2, SULT1A1, SULT1B1, SULT1E1, SUN2, SUSD3, SWAP70, SYNGR3, SYNPO, SYT11, TAB3, TAF1A, TAF1D, TAF5, TAP1, TARS2, TBC1D17, TBC1D31, TBCD, TBXA2R, TCAF1, TCF19, TCF20, TCF3, TCP1, TDRD12, TDRD3, TEAD2, TEAD4, TEKT4, TERF1, TFAP2A, TFDP1, TFIP11, TGFB1, TGFB1I1, TGFB2, TGM2, THBS1, THEMIS2, TIAM1, TIMP2, TINF2, TJP2, TJP3, TKFC, TKTL1, TLE4, TLL2, TLR1, TLR4, TM4SF1, TMC6, TMCO6, TMED10, TMEM100, TMEM106B, TMEM106C, TMEM109, TMEM145, TMEM181, TMEM183A, TMEM204, TMEM41A, TMPRSS2, TMSB15A, TMSB4X, TNFAIP1, TNFAIP3, TNFRSF13C, TNFSF11, TNFSF13, TNNI2, TNPO2, TOM1, TOP1, TOP1MT, TOPORS, TP53, TPD52L2, TPM1, TPM4, TPMT, TPP1, TPRG1, TRA2A, TRAF4, TRAPPC4, TRDN, TRIM2, TRIM21, TRIM45, TRIM7, TRIM8, TRIP11, TRPM6, TSC1, TSC22D3, TSFM, TSPAN31, TSPAN5, TSPAN8, TSPYL2, TTC3, TUBB1, TUBGCP3, TVP23B, TYMS, TYRP1, U2AF1, UAP1L1, UBA52, UBAP2L, UBE2C, UBE2J2, UBE2L3, UBE2T, UBE2W, UCK2, UFM1, UGDH, UHRF1, UNC13C, UQCRC1, UQCRC2, UQCRFS1, UQCRHL, USP1, USP11, USP14, USP20, USP48, UTS2R, VAMP2, VAMP5, VAMP8, VAV2, VAV3, VEGFB, VEGFC, VRK3, VTA1, VWA5A, VWF, WDR19, WDR45, WDR45B, WNT10A, WNT3A, WT1, WWOX, XBP1, XCL1, XPNPEP2, XPO4, XRN1, YBX3, YEATS2, YES1, YIF1A, YTHDF1, YWHAZ, ZBTB2, ZBTB3, ZBTB46, ZC3HAV1L, ZCCHC2, ZFAND5, ZFP90, ZFPM1, ZMYND10, ZMYND8, ZNF213, ZNF473, ZNF585A, ZNF629, ZNF644, ZNF667, ZNF703

Column: 1476-4598-12-70-S6.xlsx-c2_all_v3_1_symbols_7ARACNE_FAe-Unnamed_78
Genes (1263): AACS, AARSD1, ABCB8, ABCC3, ABCD2, ABCG1, ABI3BP, ABLIM2, ACADS, ACBD4, ACE2, ACLY, ACO1, ACP3, ACSL3, ACTA2, ADGRA3, ADGRG2, ADGRV1, ADM, ADORA1, ADRB1, AGFG1, AGPAT2, AHCYL2, AHNAK, AHRR, AHSA1, AKAP1, AKAP12, AKAP17A, AKAP7, AKT2, ALDH1A1, ALDH3B1, ALDOC, ALYREF, AMD1, AMMECR1, ANKRD17, ANKZF1, ANPEP, ANXA1, ANXA13, ANXA9, AP3S2, AP4S1, AP5M1, APBB2, APLP1, APLP2, APOA2, APOC4, APOE, APOF, APOL4, APOL6, APP, ARAP3, AREG, ARF4, ARFGEF2, ARG1, ARHGAP29, ARHGAP4, ARHGDIB, ARHGEF17, ARHGEF2, ARHGEF25, ARID4A, ARIH1, ARL4C, ARMH4, ARPC1A, ARPC1B, ARPC3, ARPC4, ARSB, ARSF, ASAP1, ASS1, ATAD2, ATP11A, ATP1B3, ATP2A1, ATP2A2, ATP2A3, ATP2C1, ATP5MC1, ATP6V0D2, ATP6V1F, ATP6V1G1, AVL9, B3GALT5, B4GALT1, B9D1, BAD, BAIAP2, BAIAP2L1, BBIP1, BBS1, BCAR3, BCAS1, BCKDK, BCL3, BDKRB2, BEX2, BHLHE40, BHLHE41, BIRC3, BLTP3A, BMAL2, BMP8B, BMPR1A, BOC, BORA, BPHL, BRAP, BRCA1, BRD1, BRMS1, BTC, BTG1, BTRC, BUB1, C11orf96, C1orf198, C1orf21, C21orf91, C2orf72, C4orf33, C5AR1, CA12, CA2, CACNA1C, CACNA1G, CACNA2D2, CACNG1, CALD1, CALR, CAPZA2, CAPZB, CASP1, CASP6, CASP8, CASP8AP2, CAV1, CAV2, CBS, CBX5, CCDC141, CCDC6, CCDC71L, CCL2, CCL20, CCL7, CCNA1, CCNB1IP1, CCND2, CCNE2, CCNI, CCP110, CCR2, CD109, CD151, CD24, CD248, CD300LF, CD3D, CD46, CD48, CD59, CD68, CDC16, CDC25C, CDC42EP3, CDC42SE2, CDC45, CDCA4, CDCA7, CDH13, CDH23, CDH9, CDHR1, CDK1, CDK2AP1, CDK2AP2, CDKN1A, CDKN2A, CDKN3, CDS2, CDV3, CEACAM6, CEBPB, CEBPG, CELF1, CENPN, CENPV, CEP57, CEP85, CFAP298, CHEK1, CHMP3, CHMP4B, CHPT1, CHRD, CHRNA1, CHRNB3, CHST11, CIAO3, CISH, CKAP5, CKMT2, CKS2, CLASP2, CLDN4, CLDN5, CLDND1, CLEC2B, CLP1, CLPTM1L, CLSTN2, CMBL, CNNM1, CNTN2, COBL, COG2, COL15A1, COL5A2, COL7A1, COL8A1, COLEC12, COMMD5, COPS5, COQ4, CORO1C, CORO7, COX17, COX7C, CPD, CPVL, CRAMP1, CRB1, CREB3L2, CRELD1, CRHBP, CRIM1, CRK, CRYAB, CRYL1, CTAG2, CTBS, CTHRC1, CTNNB1, CTNND1, CTSG, CTSK, CTSS, CTXN3, CXCL1, CXCL11, CXCL13, CXCL3, CXCL9, CXCR4, CXorf58, CYB5A, CYC1, CYCS, CYP26B1, CYP51A1, DAPK1, DBN1, DCAF13, DCC, DCK, DCLK1, DCLRE1A, DCN, DCT, DCXR, DDAH2, DDIT3, DDIT4, DDX21, DENND5A, DEPP1, DERL1, DGCR8, DHX29, DKC1, DKK3, DLAT, DLGAP2, DLGAP5, DLX4, DMD, DMP1, DNAAF1, DNAI2, DNAJB9, DNAJC22, DNAJC3, DNLZ, DNM1, DNM3, DOCK5, DOLPP1, DPH2, DPP7, DPYD, DRD2, DSG2, DST, DTYMK, DUOXA1, DUSP19, DUSP26, DYRK1A, DZIP1, E2F1, ECI1, ECM2, ECRG4, EDEM1, EDIL3, EDN1, EDNRA, EDNRB, EFHB, EFNA1, EFR3A, EGFL6, EGFR, EHD2, EHF, EID1, EIF2S1, EIF3C, EIF3G, EIF4E, EIF5B, ELAPOR1, ELK3, ELOA, ELOB, ELOVL6, EMB, EMP1, EMP2, ENG, ENPP1, ENSA, EP300, EPAS1, EPHA3, EPHA4, EPHA7, EPHB1, EPHB3, EPHB4, EPHX1, EPN3, EPRS1, EPS15, EPS8, ERFE, ESR1, ETS1, EXOSC4, EZH2, F2R, FABP4, FABP5, FABP7, FADS3, FAM131A, FAM149A, FAM169A, FAM174A, FAM3B, FAM3C, FAM8A1, FARSA, FAT1, FBXL6, FBXW2, FBXW7, FCER1A, FCGRT, FCHSD2, FCMR, FCN1, FEN1, FGA, FGD6, FGF13, FGF17, FGF21, FGF3, FGF9, FGFR3, FGFRL1, FHL1, FKBP14, FLCN, FLRT2, FLT1, FLYWCH2, FNBP1, FOS, FOSL2, FOXJ3, FOXK2, FOXP1, FPR2, FPR3, FRMD4B, FRMD6, FTH1, FTL, FXYD3, FYB1, FYN, FZD1, FZD10, FZD5, G6PD, GABARAPL1, GABRE, GABRP, GADD45A, GAL, GALK1, GALT, GATA1, GATA3, GBP2, GBP4, GCHFR, GCNT2, GDAP1L1, GDF15, GEMIN2, GFRA2, GGA2, GGTLC1, GHR, GLS, GLT8D2, GLTP, GM2A, GMNN, GNAI2, GNB5, GNG11, GOLGB1, GP9, GPC1, GPD2, GPM6B, GPNMB, GPR153, GPR155, GPR161, GPR17, GPR39, GRB2, GRB7, GRIN1, GRIP1, GSAP, GSE1, GSN, GSTA4, GSTM5, GTF2E2, GTF2IRD2, GUF1, GZMB, H1-0, H2AC18, H4C13, H4C2, H4C3, H4C5, H6PD, HACD1, HAGHL, HAMP, HBD, HBZ, HCCS, HDGFL3, HERPUD1, HES6, HID1, HILPDA, HK2, HLA-A, HLA-DMB, HLA-DRB1, HMBOX1, HMGA2, HNRNPLL, HOXA4, HP, HRAS, HROB, HS3ST2, HS6ST3, HSP90B1, HSPA8, HUWE1, HVCN1, HYCC1, ICAM4, IDI1, IDI2, IFI16, IFI30, IFIT3, IFITM1, IFNA17, IFNGR1, IFT25, IGF1R, IGF2BP3, IGFBP3, IGFBP4, IGLL1, IHH, IKZF1, IL10RB, IL12A, IL13, IL13RA2, IL32, IL6ST, ILDR2, ILF3, IMPA2, IMPDH1, ING5, INS, INSIG2, INSL3, IPMK, IQGAP2, ISG20, ISG20L2, ITGA1, ITGA10, ITGA4, ITGA8, ITGAM, ITGB8, ITM2A, ITPR2, ITSN1, JMJD1C, JMJD6, KANK3, KAT6B, KATNBL1, KBTBD11, KCND1, KCNK15, KCNK9, KCNN2, KCNV1, KCTD4, KCTD6, KDM4B, KHSRP, KIF18A, KIF22, KIF2A, KIF2C, KIF4A, KIFBP, KIFC1, KISS1, KIT, KLC1, KLC3, KLF1, KLF5, KLHL24, KLHL42, KPNA2, KPNA6, KRCC1, KRT12, KRT19, KRT35, KYNU, LAMP3, LAPTM4A, LASP1, LAT, LAT2, LBH, LCAT, LCE3C, LCN2, LDHA, LDLR, LGALS2, LGALS8, LGMN, LIG4, LIMCH1, LIMK2, LIMS1, LIN7A, LIX1, LMAN2L, LMO4, LMO7, LPAR4, LPXN, LRP5, LRRC8D, LSM3, LSP1, LTA, LTBP1, LY6D, LY9, LYN, LYPLA1, LYSMD3, MAFG, MAGEB1, MAL, MAN2C1, MAOA, MAP1LC3B, MAP2K1, MAP3K8, MAPK11, MAPK13, MAPK3, MAPK8, MAPKAPK2, MARCKSL1, MBNL1, MBTPS2, MCEMP1, MCM2, MECOM, MECP2, MED11, MEIS1, METTL18, METTL2B, MGST1, MICB, MID1, MLLT10, MLNR, MLXIPL, MME, MMP2, MMP24, MMS22L, MND1, MNDA, MOBP, MORF4L2, MPDZ, MPHOSPH6, MRE11, MRGBP, MRPL12, MRPL19, MRPL28, MRPS7, MSANTD2, MT1H, MT1HL1, MT2A, MT3, MTCP1, MTERF4, MTF2, MTHFD2, MTMR4, MTRF1, MTUS1, MYC, MYCBP, MYD88, MYH6, MYO1G, MYOF, NAE1, NAMPT, NAP1L4, NASP, NCAPH, NCAPH2, NCOA3, NDRG1, NDUFA10, NDUFA3, NDUFA9, NDUFAB1, NDUFB3, NDUFB4, NDUFS2, NDUFS4, NDUFV2, NECTIN4, NEDD9, NEFL, NEK6, NEUROG3, NFATC1, NFATC3, NFE2L2, NFE2L3, NFIB, NFKB1, NFKBIA, NFYA, NHEJ1, NIBAN1, NIBAN2, NIPA2, NME1-NME2, NME4, NMT1, NMU, NNT, NOLC1, NONO, NOP2, NOTCH1, NOX1, NPBWR1, NPC2, NPNT, NPPB, NR1D1, NR2F2, NRARP, NRG1, NRIP1, NRP1, NSL1, NUCLEOLIN, NUDT9, NUF2, NUMB, NUP107, NUP155, NUTF2, NXN, NYNRIN, ODC1, OFD1, OGFOD3, OGFR, OLFML2A, OR13C8, OR4L1, OR8K3, ORC1, P3H3, PADI4, PAK2, PALM, PAM, PARK7, PARVA, PASK, PAX2, PBK, PBX3, PCBP1, PCCA, PCDH18, PCDHGA10, PCDHGB4, PCF11, PCLAF, PCM1, PCOLCE2, PDCD10, PDCD4, PDE1A, PDE5A, PDGFA, PDGFRA, PDIA4, PDIA6, PDLIM7, PDPN, PDXK, PDXP, PEBP1, PECAM1, PEDS1-UBE2V1, PES1, PGF, PHACTR1, PHACTR4, PHF2, PHLDA3, PI4K2B, PICALM, PIDD1, PIGQ, PIGW, PIK3AP1, PIK3CB, PIK3R1, PIM2, PIMREG, PKHD1, PKIA, PKP3, PKP4, PLA1A, PLA2G6, PLAAT3, PLCG2, PLEKHG1, PLG, PLIN3, PLN, PLOD2, PLPP1, PLSCR1, PMM1, PNPLA8, POLH, POLR2C, POLR2G, POLR3E, POLR3H, POMT2, PON2, POP1, POPDC3, POU2F2, PPA2, PPARG, PPBP, PPCS, PPIF, PPM1E, PPM1K, PPP1CB, PPP1CC, PPP1R1B, PPP1R2, PPP1R27, PPP2CA, PPP2R1B, PPP2R2D, PPP2R5A, PPP3CC, PREP, PRIM2, PRKAG2, PRKAR2B, PRKCD, PRLR, PRMT7, PRPF19, PRPF38A, PRPSAP2, PRR13, PRRG4, PRSS23, PSG9, PSMA4, PSMA5, PSMA6, PSMB7, PSMC1, PSMC3, PSMD9, PSME2, PTGER3, PTGER4, PTGS1, PTHLH, PTK2B, PTMS, PTP4A3, PTPN22, PTPRC, PTPRM, PTPRO, PTTG1, PUS1, PVALB, PVR, PXN, PYGM, PYHIN1, PYY, RAB11A, RAB40B, RAB4A, RABGAP1, RACGAP1, RACK1, RAD1, RAD51AP1, RAD52, RAD54L, RAN, RANBP2, RANBP6, RAPGEF1, RARA, RARB, RASD1, RASEF, RASGRP2, RASIP1, RASSF4, RB1, RBBP6, RBBP7, RBBP8, RBM18, RBM22, RBM39, RBM42, RBM4B, RCC1, RCC2, REC8, REEP5, REPS2, RERG, RET, RFC1, RFC3, RFC5, RGL2, RGMB, RHOBTB1, RHOQ, RIDA, RIN1, RIOX2, RIT1, RNASE4, RNASEH1, RNF10, RNF125, RNF126, RNF144B, RNF2, RNPC3, RNPEP, ROBO4, RORC, RPA2, RPL17, RPL21, RPL26, RPL3, RPL30, RPL31, RPL36A, RPL5, RPLP0, RPS11, RPS12, RPS14, RPS26, RPS27A, RPS3A, RPS6KA6, RPS7, RPS9, RPTN, RRAD, RRAS2, RRM1, RRM2, RS1, RSAD2, RSRP1, RSU1, RYBP, S100A1, S1PR1, SAC3D1, SARDH, SASS6, SAT1, SCAMP3, SCP2, SCPEP1, SCYL2, SDC2, SDSL, SEC24C, SEMA3C, SERPINA3, SERPINB2, SERPINB5, SERPINB8, SERPINF1, SESN1, SET, SETD5, SF3B1, SFRP2, SFRP5, SFXN1, SFXN4, SH3BGRL3, SH3RF2, SH3TC1, SIPA1L3, SKA2, SKP1, SKP2, SLC12A8, SLC16A1, SLC17A5, SLC22A3, SLC23A1, SLC24A2, SLC25A13, SLC25A24, SLC25A3, SLC25A6, SLC26A3, SLC29A1, SLC2A1, SLC30A1, SLC34A1, SLC39A2, SLC39A7, SLC4A4, SLC5A1, SLC6A15, SLC7A11, SLFN12L, SLFN13, SMAD5, SMC3, SMIM11, SMYD2, SMYD5, SNAP25, SNAPC4, SNRPD3, SOCS7, SORBS1, SORD, SOX21, SPAG9, SPHK1, SPIB, SPIDR, SPON1, SPOUT1, SPP1, SPRY2, SRC, SRF, SRGAP2C, SRP72, SRSF3, SSR3, ST3GAL4, ST6GAL1, STAMBPL1, STARD8, STAT5A, STK11, STK17A, STK24, STK4, STOML1, STON1, STRN, STX7, SUB1, SUPT4H1, SUPT6H, SURF4, SYK, SYNC, SYNGR2, SYT16, TACSTD2, TAF6, TANC1, TAP1, TAPBP, TBC1D31, TBC1D8B, TCF7L1, TCP1, TDO2, TEAD3, TEK, TELO2, TENT5C, TESK2, TET2, TGFB1, TGFBR2, TGM2, TGS1, THBS4, THOC5, THOC7, TIA1, TICRR, TIMM17A, TIMP1, TIMP2, TIMP3, TIPARP, TK1, TKFC, TLE1, TLE4, TLR2, TLR4, TM9SF3, TMEM106B, TMEM106C, TMEM126A, TMEM128, TMEM131, TMEM14A, TMEM268, TMEM38B, TMEM97, TMIGD1, TMPRSS4, TNF, TNFRSF10B, TNFRSF1B, TNFRSF4, TNFSF9, TNNI1, TNNT2, TNPO1, TNRC6A, TOB1, TOP3B, TOPBP1, TOX3, TP53, TP63, TPBG, TPSAB1, TRAF2, TRAF3IP2, TRAF3IP3, TRAF5, TREX1, TRIB3, TRIM21, TRIM73, TSC22D2, TSHR, TSPAN32, TSPO, TSR1, TTBK2, TUBA1A, TUBA1B, TUBB2A, TULP4, TXNDC11, TXNIP, UBB, UBE2C, UBE2E3, UBE2J1, UBE2L6, UBE2N, UBE4B, UCHL3, UGCG, UGGT1, UNG, UPK2, UQCRH, USP11, VAMP1, VAMP5, VAMP8, VCAN, VCL, VDR, VEGFC, VEZF1, VPS25, VWA8, WARS1, WAS, WDR5, WDR62, WDR70, WHRN, WNT10B, WNT4, WNT6, WNT7A, WT1, XCR1, XPC, XPO1, XRN2, YBX3, YIF1A, YJU2B, YPEL3, YPEL5, YTHDF3, YY1, ZBED5, ZBP1, ZBTB11, ZBTB16, ZBTB2, ZBTB20, ZBTB24, ZC3H12A, ZDHHC2, ZFAND6, ZFP28, ZFP36, ZFP36L1, ZHX1, ZMAT1, ZNF136, ZNF142, ZNF213, ZNF22, ZNF263, ZNF281, ZNF394, ZNF460, ZNF551, ZNF555, ZNF584, ZNF667, ZNF682, ZNF83, ZNF841, ZNFX1, ZSWIM8, ZWILCH, ZZZ3
